Paper: PMC12806253
Gene lists read by software from the paper's tables and supplementary files (Rummagene). Names were converted to human gene symbols, whatever the organism studied; row order is not kept.

Column: IMO2-2-e53-s001.xlsx-S7-Unnamed_5
Genes (1745): AAAS AAK1 AATF ABCA2 ABCC1 ABCF1 ABI1 ABI2 ABL2 ABR ABRAXAS2 ACAP2 ACIN1 ACLY ACSS2 ACTL6A ADAM9 ADAR ADCY9 ADD1 ADD2 ADGRA2 ADNP ADRM1 AEBP2 AFAP1 AFDN AFF1 AFF4 AFTPH AGAP2 AGAP3 AGFG1 AHCTF1 AHNAK AHNAK2 AKAP13 AKAP17A AKAP8 AKNA AKT1 AKT1S1 ALDOA ALG3 ALKBH5 ANKFY1 ANKHD1 ANKHD1-EIF4EBP3 ANKIB1 ANKRD13D ANKRD17 ANKRD54 ANKRD63 ANKS1A ANO6 ANP32B AP3B1 AP3D1 APBB1IP APC APEH API5 APIP APOBR APOL1 APTX AR ARAF ARAP1 ARFGEF1 ARFGEF2 ARGLU1 ARHGAP1 ARHGAP12 ARHGAP15 ARHGAP17 ARHGAP25 ARHGAP27 ARHGAP30 ARHGAP31 ARHGAP32 ARHGAP35 ARHGAP4 ARHGAP45 ARHGAP9 ARHGDIA ARHGEF1 ARHGEF11 ARHGEF2 ARHGEF40 ARHGEF6 ARID1A ARID3A ARID4B ARK2N ARL6IP4 ARMCX3 ARNT ARPC1B ARRB1 ASAP1 ASAP2 ASH2L ASMTL ASPH ASXL2 ATAD1 ATAD2 ATF2 ATF7 ATF7IP ATG16L1 ATN1 ATP11A ATP11C ATP13A1 ATP13A3 ATP2A2 ATP2B1 ATP5F1B ATP7A ATRIP ATRX ATXN2 ATXN2L ATXN3 BABAM1 BACH1 BAD BAG3 BAG4 BAHD1 BAIAP2 BAIAP2L1 BANF1 BASP1 BAZ1A BAZ1B BAZ2A BCKDHA BCKDK BCL10 BCL2L13 BCL3 BCL6 BCL7A BCL7B BCL7C BCL9L BCLAF1 BCLAF3 BET1L BICD2 BICRA BIN1 BIN2 BLTP2 BLTP3A BLTP3B BMP2K BMS1 BNIP2 BNIP3 BNIP3L BOD1L1 BPTF BRAF BRAP BRCA1 BRD2 BRD3 BRD4 BRD8 BRD9 BRF1 BRPF1 BTBD10 BUD13 BYSL BZW1 BZW2 C11orf96 C12orf43 C19orf47 C1orf226 C1orf35 C2CD2L C2CD5 C5AR1 C9orf40 C9orf78 CA2 CAAP1 CACTIN CAD CAMSAP1 CANX CAP1 CARD9 CARHSP1 CARMIL1 CASC3 CASKIN2 CASP2 CASP3 CASP8AP2 CAST CBFB CBLB CBX3 CBX5 CBX8 CCAR2 CCDC137 CCDC25 CCDC6 CCDC61 CCDC82 CCDC86 CCDC88A CCDC88B CCDC9 CCM2 CCNE2 CCNK CCNL1 CCNT2 CCNY CCNYL1 CCR1 CCR7 CCT3 CD22 CD276 CD2BP2 CD300A CD33 CD44 CD99 CDC20 CDC37 CDC42BPB CDC5L CDCA2 CDK12 CDK13 CDK18 CDK7 CDK9 CDKN1A CDKN2AIP CDV3 CEBPD CEBPZ CENPA CENPC CENPF CEP128 CEP131 CEP170 CEP250 CEP350 CEP43 CERT1 CETN2 CFL1 CFL2 CHAF1A CHAF1B CHAMP1 CHCHD3 CHD1 CHD2 CHD4 CHD7 CHD8 CHD9 CHEK2 CHERP CHKB CHLSN CHMP2B CHTF18 CIC CIRBP CLASP1 CLASP2 CLEC16A CLIC6 CLINT1 CLIP1 CLIP2 CLK3 CLN3 CLN6 CLNS1A CLSPN CMTR1 CNOT12 CNOT2 CNOT3 COG7 COMT COPA COPRS CORO1A CPD CPSF2 CPSF6 CPSF7 CRKL CROCC CRYBG3 CSNK1D CSNK1E CSRP1 CSTF3 CTDP1 CTNNA1 CTNNBL1 CTNND1 CTPS1 CTPS2 CTR9 CTTN CTTNBP2NL CWC22 CWF19L2 CXorf38 CYFIP1 CYSLTR1 DAB2 DACH1 DAPK3 DAXX DBI DBN1 DBNL DBP DBR1 DCAF10 DCAF5 DCAF6 DCAF8 DCK DCP1A DCPS DDRGK1 DDX10 DDX17 DDX20 DDX21 DDX23 DDX24 DDX41 DDX51 DDX54 DDX55 DEF6 DEFB129 DEK DENND1A DENND4A DENND4B DENND4C DFFA DGAT1 DGCR8 DHX16 DHX34 DHX8 DIDO1 DIS3L2 DKC1 DLG5 DMAP1 DNAJB1 DNAJC1 DNAJC2 DNM1 DNM1L DNM3 DNMT1 DNMT3A DNTTIP1 DOCK10 DOCK11 DOCK2 DOCK4 DOCK5 DOCK7 DOCK8 DOK1 DOK3 DOP1B DOT1L DPF2 DPM1 DSN1 DSTN DTNA DTX2 DTX3L DUS3L DUT DYNC1I2 DYNC1LI1 DYNC1LI2 DYRK1A EAF1 EAPP ECHDC1 EDC3 EDC4 EEF1B2 EEF1D EEF2K EEPD1 EFHD2 EFR3A EHBP1L1 EHD2 EI24 EIF1AD EIF2A EIF2B5 EIF2S2 EIF3A EIF3D EIF3F EIF4A3 EIF4B EIF4EBP1 EIF4ENIF1 EIF4G1 EIF4G2 EIF4G3 EIF5 EIF5B ELF1 ELF2 ELF4 ELL ELMO1 ELOA EML4 ENSA ENTR1 EP300 EP400 EPB41L2 EPB41L3 EPC1 EPCAM EPN1 EPN2 EPRS1 EPS15L1 ERBIN ERC1 ERCC6 ERGIC3 ERICH1 ESF1 ESS2 ESYT2 ETV3 ETV6 EVI5 EVL EXOC1 EXOC2 EXOSC9 F11R FADD FAF1 FAM120A FAM133B FAM174C FAM47E FAM53C FAM76B FANCD2 FARSA FASN FASTKD2 FBRSL1 FBXL20 FBXO28 FBXO38 FBXO4 FBXO41 FBXO42 FBXO6 FBXW9 FCER1G FCHO2 FGD3 FHOD1 FIP1L1 FKBP15 FKBP4 FKBP5 FLCN FLII FLVCR1 FMNL1 FMNL2 FN1 FNBP1 FNBP4 FNDC3A FNTA FOSL2 FOXF1 FOXJ3 FOXK1 FOXO3 FRMD4A FRMD4B FRMD8 FRYL FSCN1 FTH1 FTSJ3 FUNDC2 FUS FXR1 FXR2 FYN G3BP1 GAB2 GABARAPL2 GAK GALNT2 GAPVD1 GAS2L1 GATAD2A GATAD2B GBF1 GDAP1 GDF15 GEMIN6 GFI1 GFPT1 GGA2 GIGYF1 GIGYF2 GIT1 GIT2 GLCCI1 GMIP GNAS GNL1 GOLGA3 GOLGA4 GOLIM4 GOLM1 GOLM2 GORASP2 GPATCH2 GPATCH2L GPATCH4 GPATCH8 GPHN GPN1 GPS1 GPSM3 GRAMD1A GRIPAP1 GSE1 GTF2F1 GTF2F2 GTF2I GTF3C1 GTF3C2 GTF3C4 GTPBP1 GTSE1 GYS1 H1-10 H1-5 H2AX HACD3 HAUS6 HCFC1 HCLS1 HDAC1 HDAC2 HDAC3 HDAC7 HDGF HDGFL2 HDLBP HEATR6 HECTD1 HELZ HELZ2 HERC1 HEXIM2 HIRIP3 HIVEP2 HIVEP3 HLA-A HLA-B HLA-E HLCS HMGA1 HMGA2 HMGN1 HMGN3 HMOX1 HNRNPA1 HNRNPA3 HNRNPAB HNRNPC HNRNPD HNRNPK HNRNPL HNRNPM HNRNPU HOMER3 HP1BP3 HRC HS1BP3 HS3ST3B1 HSF1 HSP90AA1 HSP90AB1 HSPA8 HSPB1 HTATSF1 HTR3A HTT HUWE1 HYCC1 ICAM3 IFI16 IFIH1 IFIT3 IFNAR2 IFNGR1 IGF2BP2 IGF2R IGFBP3 IKBKB IKZF1 IL10RB IL17RA IL1B ILF3 IMPDH1 INCENP INF2 INPP5D INPPL1 INTS1 INTS10 INTS12 INTS3 IQGAP2 IRAG2 IRF2BP1 IRF2BP2 IRF2BPL IRF8 IRS2 ITGA5 ITGB5 ITGB7 ITPKB ITPR1 ITPRID2 ITSN1 ITSN2 IVNS1ABP IWS1 JCAD JMJD1C JMY JPT1 JUNB JUND KANK1 KANK2 KAT2B KAT7 KATNA1 KBTBD11 KCNAB2 KCTD12 KDM1A KDM2B KDM3A KDM4A KDM5A KDM5C KHDRBS1 KHSRP KIAA0232 KIAA0930 KIF13B KIF18B KIF1C KIF20A KIF21B KLC1 KLC4 KLF13 KLF16 KLHDC4 KMT2A KMT2B KPNA2 KPNA3 KPNA4 KPNA5 KRI1 KRR1 KTN1 L3MBTL3 LARP1 LARP4 LARP4B LARP7 LAS1L LASP1 LAT LAT2 LATS1 LBR LCP1 LCP2 LDB1 LEMD3 LEO1 LIG1 LILRB4 LIMA1 LIMK1 LIN54 LMNA LMNB1 LMNB2 LMO7 LNPEP LPIN1 LPIN3 LRCH1 LRCH4 LRMDA LRRC47 LRRFIP1 LRRFIP2 LSM11 LSM14A LSP1 LST1 LUZP1 LYAR LYN LYSMD2 LYST M6PR MAFG MAML1 MAN1C1 MAN2A2 MAN2C1 MAP1B MAP1S MAP2K2 MAP3K1 MAP3K20 MAP3K3 MAP3K4 MAP4 MAP4K2 MAP4K4 MAPK14 MAPK9 MAPKBP1 MAPRE2 MARCKS MARF1 MARK2 MARK3 MAST2 MATK MATR3 MAX MBD1 MBD2 MBP MCM2 MCM3 MCM4 MCM6 MCMBP MCRIP1 MDC1 MDN1 MED13 MED19 MED26 MEF2A MEF2C MEF2D MEFV MEPCE METTL22 METTL3 MFAP1 MFF MGMT MIA2 MIA3 MICAL1 MICALL1 MICALL2 MIDEAS MIER1 MINK1 MKI67 MLLT1 MLLT6 MLX MLXIPL MMACHC MNX1 MON1B MORC2 MORC3 MPHOSPH8 MPRIP MRC2 MRE11 MRGBP MRPS16 MSL1 MSN MTA1 MTA2 MTDH MTFR1L MTMR3 MTMR6 MTMR9 MTRES1 MTSS1 MTSS2 MTUS1 MUS81 MVD MYBBP1A MYCBP2 MYEF2 MYH9 MYO18A MYO1E MYO1F MYO5A MYO9B MYPOP N4BP1 NAA10 NAB2 NADK NADSYN1 NAF1 NANS NAP1L4 NARS1 NASP NBEAL2 NBN NCAPG NCAPH NCAPH2 NCBP1 NCBP3 NCF4 NCOA2 NCOA3 NCOA5 NCOA7 NCOR1 NCOR2 NDE1 NDEL1 NDRG1 NDRG2 NDRG3 NEDD1 NEK4 NELFE NEMF NES NF1 NFATC1 NFATC2 NFATC2IP NFIC NFKB1 NFKB2 NFKBIE NFRKB NFX1 NFYA NGDN NHSL3 NIBAN1 NIBAN2 NIFK NIPBL NKTR NME1 NMNAT1 NMT1 NOC2L NOL8 NOLC1 NOM1 NOP14 NOP2 NOP56 NOP58 NOTCH2 NOTO NPDC1 NPM1 NR3C1 NRBP1 NRDC NSD1 NSD2 NSMAF NSMCE3 NSMCE4A NSUN2 NUCB1 NUCKS1 NUCLEOLIN NUDC NUFIP2 NUMA1 NUMB NUP133 NUP188 NUP214 NUP88 NUP93 NUP98 OAS1 OBI1 OFD1 OGFR OPTN OR4K13 OSBP OSBPL1A OSBPL3 OSBPL5 OSBPL8 OSTF1 OSTM1 OTUD4 OTUD5 OTUD7B OXSR1 P2RY2 PA2G4 PABIR1 PACS2 PAG1 PAK1 PAK2 PAK4 PALLD PALM2AKAP2 PANK2 PAPOLA PARG PARP10 PARP4 PARP8 PATL1 PAXX PBDC1 PBRM1 PBX2 PBXIP1 PCBP2 PCF11 PCM1 PCNP PCNT PCNX3 PCYT1A PDAP1 PDCD4 PDCD5 PDCL PDHA1 PDLIM1 PDLIM2 PDLIM4 PDLIM7 PDS5A PDS5B PEA15 PECAM1 PEX1 PFDN4 PFKFB3 PFKP PGAM1 PGM3 PGRMC1 PGRMC2 PHACTR2 PHACTR3 PHACTR4 PHC2 PHC3 PHF10 PHF11 PHF12 PHF14 PHF6 PHF8 PHIP PHKB PHLDB1 PHRF1 PHTF2 PI4K2A PI4KA PI4KB PIEZO1 PIK3C2A PIK3R3 PIK3R5 PIP4K2B PKD2 PKN3 PLA2G4A PLCB2 PLCB3 PLCG1 PLEC PLEKHA2 PLEKHA3 PLEKHF1 PLEKHG2 PLEKHO2 PLIN3 PLPP7 PLXDC2 PLXNB2 PLXNC1 PML PNISR PNKP PNN PNPLA6 POGZ POLA2 POLE4 POLR1D POLR2A POLR3C POM121 POP1 POU2F1 POU2F2 PPFIA1 PPFIA3 PPFIBP1 PPHLN1 PPID PPIG PPIL4 PPIP5K1 PPIP5K2 PPM1G PPP1R10 PPP1R12C PPP1R14C PPP1R18 PPP1R35 PPP1R3D PPP1R7 PPP1R9B PPP2R5A PPP2R5E PPP4R2 PPP6R2 PPP6R3 PRAM1 PRCC PRDM2 PREX1 PRIMPOL PRKAA1 PRKAB2 PRKAR1A PRKAR1B PRKAR2A PRKAR2B PRKCD PRKD3 PRKDC PRKRA PRMT6 PRP4K PRPF3 PRPF38A PRPF38B PRPF40A PRR12 PRRC2A PRRC2C PSD3 PSD4 PSEN1 PSEN2 PSIP1 PSMA3 PSMA5 PSMD1 PSMD2 PSMF1 PTDSS1 PTGER4 PTGES3 PTK2B PTMA PTPN12 PTPN14 PTPN3 PTPN7 PTPRA PTPRC PUM1 PURB PUS1 PVR PWP1 PXN PYGO2 PYM1 QSOX1 RAB11FIP1 RAB11FIP5 RAB12 RAB3GAP1 RAB44 RAB7A RAB8A RABEP1 RABEP2 RABGAP1 RABL6 RAD23A RAD23B RAD54L2 RAD9A RALBP1 RALGAPA1 RALGAPA2 RALY RANBP10 RANBP2 RANBP3 RAP1GAP2 RAPGEF1 RASA3 RASAL2 RASAL3 RASGRP2 RASSF2 RAVER1 RB1 RB1CC1 RBBP6 RBL1 RBL2 RBM10 RBM12 RBM12B RBM14 RBM15 RBM15B RBM17 RBM23 RBM25 RBM26 RBM27 RBM3 RBM33 RBM39 RBM42 RBM5 RBM6 RBM8A RBMX RBMX2 RBMXL1 RCC1 RCC2 RCOR3 RCSD1 RECQL4 RECQL5 RELB RENBP REPS1 RER1 RERE REST RETREG2 RETREG3 REXO1 RFC1 RFFL RFTN1 RGS10 RGS14 RHBDF2 RIC8A RICTOR RIF1 RIN1 RING1 RIOK1 RIOK2 RIOK3 RIPK2 RIPK3 RIPOR1 RLF RMDN3 RNF113A RNF20 RNF213 RNF4 RNPC3 RNPEP RNPS1 ROCK1 ROCK2 RPAP3 RPL15 RPL34 RPP30 RPRD2 RPS14 RPS2 RPS27 RPS3 RPS3A RPS6 RPS6KA1 RPS6KA3 RPS6KA4 RPS6KC1 RPTOR RRAD RRAGC RRAS2 RREB1 RRP8 RSF1 RSL1D1 RSRC1 RSRC2 RTN1 RTN4 RUBCN RUNX1 RUSC2 RYBP S100A11 SAAL1 SACK1D SACK1H SAFB SAFB2 SAMD1 SAMD4A SAMD4B SAMHD1 SAMSN1 SAMTOR SAP30BP SARNP SASH1 SASH3 SATB1 SATB2 SCAF1 SCAF11 SCAF4 SCAF8 SCAMP2 SCAMP3 SCAP SCML2 SCRIB SDCCAG8 SDS SEC13 SEC16A SEC22B SEC31A SEC62 SELENON SEMA4A SENP6 SENP7 SERBP1 SESN1 SET SETD1A SETD2 SETX SF1 SF3A1 SF3B1 SF3B2 SFMBT2 SFPQ SFSWAP SGK3 SGPP1 SGTA SGTB SH2B2 SH2B3 SH3BP1 SH3BP2 SH3BP4 SH3GL1 SH3KBP1 SH3PXD2A SHB SHCBP1 SHOX2 SIK3 SIPA1 SIPA1L1 SIRT1 SIRT2 SKI SLAIN2 SLBP SLC12A6 SLC16A1 SLC20A1 SLC20A2 SLC26A2 SLC26A6 SLC27A3 SLC2A13 SLC39A7 SLC4A1AP SLC4A7 SLC8A1 SLC9A1 SLC9A7 SLCO4A1 SLK SLTM SLU7 SLX4 SMAP2 SMARCA2 SMARCA4 SMARCAD1 SMARCC1 SMARCC2 SMARCD2 SMC1A SMC3 SMC4 SMG5 SMIM1 SMTN SNAP23 SND1 SNIP1 SNRK SNRNP200 SNRNP70 SNTB1 SNTB2 SNW1 SNX17 SNX24 SNX29 SNX9 SON SORBS3 SOS1 SP100 SP110 SP140L SP9 SPAG9 SPDL1 SPECC1 SPEN SPG11 SPINDOC SPN SPP1 SPRED2 SPTBN1 SQSTM1 SRA1 SRC SRCAP SREK1 SREK1IP1 SRF SRGAP2 SRP68 SRP72 SRP9 SRPK1 SRPK2 SRRM1 SRRM2 SRRT SRSF1 SRSF10 SRSF11 SRSF2 SRSF3 SRSF5 SRSF6 SRSF7 SRSF8 SRSF9 SSB SSBP3 SSBP4 SSH2 SSH3 SSR1 SSRP1 STAG2 STARD10 STARD3NL STARD9 STAU2 STIM1 STIM2 STIP1 STK10 STK11IP STK26 STK3 STK32C STK39 STK4 STMN1 STRIP1 STT3B STUB1 STX12 STX4 STX7 STXBP5 SUDS3 SUMO1 SUN2 SUPT5H SUPT6H SUZ12 SVIL SYK SYMPK SYN3 SYNGR2 SYNJ1 SYNRG SYTL3 SZT2 TAB2 TACC1 TACC2 TACC3 TADA3 TAF15 TAF6 TAF7 TAGLN2 TALDO1 TAMALIN TANC2 TANK TAOK1 TAOK3 TASOR TBC1D1 TBC1D10A TBC1D10B TBC1D2 TBC1D4 TBC1D5 TBC1D9B TCEA1 TCEAL3 TCEAL4 TCF20 TCOF1 TCP1 TEP1 TERF2IP TEX2 TEX264 TFEB TFIP11 TFPI2 TFPT TGOLN2 TGS1 THOC1 THOC5 THRAP3 THUMPD1 TICRR TJP2 TLE3 TLE4 TLK2 TLN1 TMEM154 TMEM179B TMEM184B TMEM184C TMEM201 TMEM237 TMEM245 TMEM51 TMEM63B TMF1 TMPO TMSB10 TMSB4X TMX1 TNFAIP3 TNIK TNIP1 TNIP2 TNPO1 TNRC18 TNRC6B TNS1 TNS3 TOE1 TOM1 TOMM20 TOMM22 TOMM70 TONSL TOP2A TOP2B TOPORS TOR1AIP1 TOX4 TP53BP1 TPD52L2 TPR TPRN TPX2 TRA2A TRA2B TRAF1 TRAF7 TRAFD1 TRAPPC10 TREX1 TRIM22 TRIM24 TRIM25 TRIM28 TRIM36 TRIM56 TRIO TRIP10 TRIP12 TRMT1 TRPS1 TSC2 TSC22D4 TSG101 TTC7A TTN TTYH2 TTYH3 TULP1 TUT7 TXLNA TYK2 TYROBP U2AF2 U2SURP UBA1 UBAP1 UBAP2L UBASH3B UBE2E2 UBE2J1 UBE4B UBN1 UBR1 UBR4 UBR5 UBXN7 UFL1 UGP2 UHRF2 UIMC1 UNC13B UNC45A UNC93B1 UNK UPF1 USB1 USP14 USP15 USP16 USP20 USP24 USP36 USP39 USP42 USP7 USP8 USP9X UTP14A UTP18 UTP3 UTY VAMP3 VAMP4 VAPA VASH1 VASP VAT1L VCL VCPIP1 VGLL4 VIM VIRMA VPS4A VPS4B VPS50 VSIR WAC WAPL WASHC2C WBP11 WDFY4 WDR26 WDR33 WDR4 WDR44 WDR55 WDR75 WDR91 WEE1 WIPF1 WIPI2 WIZ WNK1 WRNIP1 WWC3 WWOX WWP2 XIRP1 XPC XPO4 XPR1 XRCC1 XRCC6 XRN2 YBX1 YEATS2 YJU2B YTHDC1 YTHDC2 ZBTB1 ZBTB21 ZBTB37 ZBTB47 ZBTB7A ZC3H11A ZC3H13 ZC3H18 ZC3H4 ZC3HAV1 ZC3HC1 ZCCHC8 ZCRB1 ZDHHC5 ZEB2 ZFAND3 ZFAND5 ZFC3H1 ZFP36 ZFP36L2 ZFR ZFYVE19 ZHX1 ZKSCAN1 ZMPSTE24 ZMYM3 ZMYM4 ZMYND8 ZNF106 ZNF148 ZNF217 ZNF318 ZNF362 ZNF446 ZNF451 ZNF512B ZNF516 ZNF592 ZNF609 ZNF622 ZNF638 ZNF687 ZNF740 ZNF768 ZNRF2 ZRANB2 ZRSR2 ZSCAN5A ZSWIM8 ZYX

Column: IMO2-2-e53-s001.xlsx-S16-Unnamed_6
Genes (1098): AAAS AAMP AAR2 AARS1 AASDHPPT ABCB7 ABCD3 ABCE1 ABCF1 ABCF2 ABCF3 ABRAXAS2 ACADM ACAT1 ACBD3 ACLY ACOT7 ACOT9 ACP1 ACSL3 ACSL4 ACTB ACTG1 ACTR1A ACTR1B ACTR2 ADAR ADNP ADRM1 ADSL AFG3L2 AGK AGPAT1 AHCY AHSA1 AIFM1 AIMP1 AIMP2 ALDH18A1 ALDH1B1 ALDH3A2 ALDOA ALG1 ALG6 AMOT ANAPC7 ANKFY1 AP1B1 AP1G1 AP1M1 AP2B1 AP2M1 AP2S1 AP3B1 AP3D1 AP3M1 AP3S1 APOOL ARAF ARCN1 ARF4 ARF5 ARF6 ARHGAP17 ARHGEF1 ARHGEF2 ARL1 ARL6IP6 ARPC5 ASCC3 ASNS ATAD1 ATAD3A ATAD3B ATP1A1 ATP2A2 ATP2B1 ATP5F1A ATP5F1B ATP5F1C ATP5F1D ATP5ME ATP5MG ATP5MK ATP5PB ATP5PO ATP6V1A ATP6V1H ATXN10 ATXN2L AUP1 AURKB BABAM2 BAG2 BAZ1A BCCIP BLVRA BSG BTAF1 BUB3 BZW1 C1QBP C2orf72 CACYBP CAD CAND1 CANX CAP1 CAPZA1 CAPZA2 CAPZB CBS CCAR1 CCAR2 CCDC47 CCNT1 CCT2 CCT3 CCT4 CCT5 CCT6A CCT7 CCT8 CDC23 CDC42 CDC42EP1 CDC45 CDC5L CDC73 CDIPT CDK4 CDK5 CDKAL1 CDKN2A CDO1 CEP164 CEPT1 CFL1 CHAF1B CHCHD3 CHD4 CHERP CHORDC1 CIAO1 CIP2A CISD1 CKAP2 CKAP4 CKAP5 CLASP2 CLN6 CLPTM1 CLPTM1L CLPX CLTC CNBP CNIH4 CNOT1 CNOT10 CNOT8 CNP COG2 COMMD2 COMT COPA COPB1 COPB2 COPE COPG1 COPG2 COPZ1 COQ8A COX15 COX4I1 COXFA4 CPSF2 CPSF3 CPSF7 CPT1A CPVL CSDE1 CSE1L CTBP1 CTNND1 CTPS1 CTR9 CTSB CYC1 CYRIB DAD1 DARS1 DAZAP1 DBN1 DCAF7 DCAKD DCHS1 DDB1 DDOST DDX1 DDX17 DDX20 DDX21 DDX39A DDX39B DDX46 DDX47 DDX5 DDX6 DERL1 DHCR24 DHCR7 DHFR DHRS7B DHX15 DHX9 DIS3 DLAT DLD DLST DMAC2 DMAP1 DNAAF5 DNAJA1 DNAJA2 DNAJA3 DNAJB1 DNAJB12 DNAJB6 DNAJC11 DNAJC30 DNAJC7 DNM2 DOCK7 DPM1 DRG1 DSTN DYNC1H1 DYNC1I2 DYNC1LI1 EBP ECI2 EDC3 EDC4 EEF1B2 EEF1D EEF1G EEF2 EFTUD2 EHD1 EHD4 EIF2AK2 EIF2B4 EIF2B5 EIF2D EIF2S1 EIF2S2 EIF3A EIF3B EIF3D EIF3E EIF3F EIF3G EIF3H EIF3I EIF3K EIF3L EIF4A1 EIF4A2 EIF4A3 EIF4G1 EIF4G2 EIF5B EIF6 ELAC2 ELAVL1 ELOB ELOC ELP1 EMC1 EMD ENO1 EPB41L2 EPB41L3 EPRS1 ERLIN1 ERLIN2 ESYT1 ESYT2 EXOC1 EXOC3 EXOC4 EXOC8 EXOSC10 EXOSC3 EXOSC4 FAF1 FAF2 FAHD2A FAIM FAM162A FANCD2 FANCI FARSA FARSB FASN FASTKD4 FBL FDFT1 FDPS FEN1 FHOD1 FKBP4 FKBP5 FKBP8 FLNA FLNB FNDC3A FSCN1 FUBP3 G3BP1 G3BP2 GALK1 GANAB GAPDH GART GATAD2A GATAD2B GBF1 GCN1 GEMIN4 GEMIN5 GET4 GFPT1 GHITM GLA GLO1 GLRX3 GMPPA GMPPB GMPS GNAS GNB1 GNPAT GPN1 GRHPR GTF2B GTF2F2 GTF2I GTF3C3 GTF3C5 GTPBP4 H1-2 H3-7 H3C1 H3C15 HACD2 HACD3 HACL2 HADHA HADHB HAT1 HAX1 HCFC1 HDAC1 HDAC2 HDDC2 HDHD5 HDLBP HEATR1 HEATR3 HELLS HK1 HK2 HLA-A HM13 HNRNPA0 HNRNPA3 HNRNPAB HNRNPD HNRNPDL HNRNPF HNRNPH1 HNRNPH2 HNRNPK HNRNPL HNRNPM HNRNPR HNRNPU HNRNPUL1 HPF1 HSD17B11 HSD17B12 HSDL1 HSDL2 HSP90AA1 HSP90AB1 HSP90B1 HSPA4 HSPA5 HSPA6 HSPA8 HSPA9 HSPB1 HSPD1 HSPH1 HUWE1 IARS1 ICMT IDH1 IDH2 IDH3A IDH3B IGF2BP1 IGF2BP3 ILF2 ILF3 ILK IMMT IMP3 IMPA1 IMPDH2 INTS7 IPO4 IPO5 IPO7 IPO8 IPO9 IQGAP1 IRS4 JAGN1 KARS1 KDM1A KHDRBS1 KHSRP KIF2A KIF5B KNTC1 KPNA1 KPNA2 KPNA3 KPNA6 KPNB1 KRT18 LAGE3 LARS1 LAS1L LATS2 LBR LCLAT1 LDHA LDHB LIG3 LIMA1 LMF2 LMNB1 LPCAT1 LRPPRC LRRC40 LRRC47 LRRC59 LSM12 LTN1 LYPLA1 LYPLAL1 MAD2L1 MAGED2 MAGT1 MAP2K3 MAP2K7 MAP7 MAP7D3 MAPRE1 MAPRE2 MAT2A MATR3 MAVS MAZ MCM2 MCM3 MCM4 MCM5 MCM6 MCM7 MCMBP MCU MDC1 MDN1 MEMO1 MEN1 METTL13 MFN2 MGST1 MKRN2 MLF2 MMGT1 MMS19 MON2 MPC2 MPDU1 MRPL16 MRPL37 MRPS12 MRPS14 MRPS34 MRPS6 MRPS7 MRPS9 MSH2 MSH6 MT-CO2 MTA1 MTA2 MTCH1 MTCH2 MTHFD1 MTOR MTREX MYBBP1A MYH10 MYH9 MYO1B MYO6 NACA NAMPT NAP1L1 NARS1 NARS2 NAT10 NCAPD2 NCAPD3 NCAPG NCAPG2 NCAPH NCAPH2 NCDN NCLN NDUFA10 NDUFA13 NDUFA6 NDUFA9 NDUFAF4 NDUFB10 NDUFB4 NDUFS1 NDUFS2 NDUFS3 NDUFS7 NDUFV1 NEFM NELFB NEMF NF1 NIP7 NIPSNAP1 NIPSNAP2 NOC2L NOC4L NOL9 NONO NOP14 NOP2 NOP56 NOP58 NPEPPS NPM1 NSDHL NSF NSUN2 NTPCR NUCLEOLIN NUDC NUDT15 NUP107 NUP133 NUP153 NUP155 NUP160 NUP188 NUP205 NUP210 NUP35 NUP85 NUP93 NUP98 OAT OPA1 OPA3 ORC4 OSBPL8 OSGEP OSTC OTUB1 OXA1L OXSR1 PA2G4 PABPC4 PAICS PANK4 PARK7 PARP1 PATL1 PCBP1 PCBP2 PCID2 PCMT1 PCNA PDCD11 PDCD2L PDCD6IP PDF PDHA1 PDHB PDIA6 PDS5B PDXDC1 PELO PELP1 PES1 PFAS PFKL PFKM PFKP PFN2 PGAM5 PGM3 PGP PGRMC1 PHB1 PHB2 PHF6 PHGDH PICALM PISD PKM PLAA PLK1 PLRG1 PMPCB PNO1 PNPLA6 POLD3 POLDIP3 POLR2B POLR2C POLR2H PPA1 PPIA PPIL1 PPM1F PPM1G PPP1CB PPP2R1A PPP2R2A PPP4R3A PPP4R3B PPP6C PPP6R3 PPT1 PRAF2 PRC1 PRDX1 PRDX2 PRDX3 PRDX4 PRDX5 PRDX6 PREB PRKAR2A PRKDC PRMT1 PRMT5 PRP4K PRPF19 PRPF6 PRPF8 PRPS1 PRPS2 PRPSAP1 PSIP1 PSMA1 PSMA3 PSMA4 PSMA5 PSMB1 PSMB2 PSMB5 PSMC1 PSMC2 PSMC3 PSMC4 PSMC5 PSMC6 PSMD1 PSMD10 PSMD11 PSMD12 PSMD13 PSMD14 PSMD2 PSMD3 PSMD6 PSMD8 PTBP1 PTDSS1 PTDSS2 PTGES3 PTPN1 PTRH2 PUM1 QKI QNG1 QPCTL RAB10 RAB13 RAB14 RAB18 RAB1A RAB1B RAB21 RAB32 RAB3GAP2 RAB5A RAB5C RAB8A RAB9A RABGAP1 RABL3 RAC3 RACK1 RAD21 RADX RALY RAN RANBP2 RANGAP1 RAP2C RARS1 RAVER1 RBBP4 RBBP7 RBM14 RBM39 RCC2 RCL1 RCN2 RDH11 RDH13 RECQL RELA RER1 RFC2 RFC3 RFC4 RFC5 RHBDD2 RHEB RHOA RHOG RHOT1 RHOT2 RIC8A RNF5 RNH1 RO60 RPA1 RPA2 RPL10 RPL10A RPL11 RPL12 RPL13 RPL18 RPL18A RPL19 RPL21 RPL22 RPL23 RPL23A RPL24 RPL27 RPL27A RPL28 RPL29 RPL3 RPL30 RPL31 RPL32 RPL34 RPL35 RPL35A RPL38 RPL5 RPL6 RPL7 RPL7A RPL9 RPLP2 RPN1 RPN2 RPP30 RPS11 RPS12 RPS13 RPS14 RPS15A RPS16 RPS17 RPS18 RPS19 RPS2 RPS20 RPS23 RPS24 RPS25 RPS27 RPS27L RPS3 RPS3A RPS4X RPS5 RPS6 RPS7 RPS8 RPS9 RPSA RRM1 RRP1B RTCB RTN3 RUVBL1 RUVBL2 SAAL1 SACM1L SAMD1 SAMHD1 SAMM50 SAP18 SART3 SBDS SCAF4 SCAMP3 SCO1 SCO2 SCYL2 SDHA SEC11A SEC13 SEC22B SEC31A SEC61A1 SEC61B SEC62 SEC63 SERBP1 SERPINH1 SF1 SF3A1 SF3A2 SF3A3 SF3B1 SF3B2 SF3B3 SF3B6 SFPQ SFXN1 SFXN2 SFXN4 SIN3A SLC16A1 SLC1A5 SLC25A1 SLC25A10 SLC25A11 SLC25A13 SLC25A19 SLC25A20 SLC25A22 SLC25A24 SLC25A3 SLC25A4 SLC25A5 SLC25A6 SLC27A4 SLC30A7 SLC35B2 SLC35E1 SLC39A11 SLC39A7 SLC39A9 SLC3A2 SLC7A5 SLIRP SLX9 SMARCA1 SMARCA4 SMARCA5 SMARCB1 SMC1A SMC1B SMC2 SMC3 SMC4 SMCHD1 SMPD4 SND1 SNRNP200 SNRPA1 SNRPB2 SNRPD1 SNRPD2 SNRPD3 SNRPE SNRPF SNU13 SNW1 SNX2 SNX6 SON SPART SPCS2 SPCS3 SPNS1 SPTLC1 SPTLC2 SQSTM1 SRM SRP14 SRP54 SRP68 SRPRA SRPRB SRRT SRSF7 SSR1 SSR3 SSR4 SSRP1 STAG2 STAT1 STAU1 STOML2 STRAP STT3A STUB1 STX18 STX5 SUCLA2 SUCLG1 SUCLG2 SUGT1 SUPT16H SUPT5H SUPT6H SURF4 SYMPK SYNCRIP SYNGR2 TAF6L TALDO1 TARS1 TARS2 TBC1D15 TBCB TBCD TBL2 TCAF1 TCF25 TCOF1 TCP1 TECR TELO2 TEX10 TFG THEM6 THOC2 THUMPD3 TIMM17B TIMM29 TIMM44 TIMM50 TIMMDC1 TLE3 TLN1 TM9SF2 TM9SF3 TMCO1 TMED10 TMED3 TMED9 TMEM106B TMEM11 TMEM165 TMEM177 TMEM205 TMEM33 TMEM38B TMEM43 TMEM70 TMEM97 TMPO TMUB1 TMX1 TNPO1 TNPO3 TOMM20 TOMM22 TOMM40 TOMM70 TOP2A TOP2B TOR1AIP2 TP53 TPP1 TRAM1 TRAP1 TRIM28 TRIP13 TRMT10C TRMT112 TRUB1 TSLIG3B TTF2 TTI1 TTLL12 TUBA1B TUBAL3 TUBB TUBB2A TUBB3 TUBB4A TUBB4B TUBB6 TUBB8 TUFM TXN TXNDC9 U2AF2 U2SURP UBA1 UBAC2 UBE2M UBE2S UBE3C UBL5 UBR4 UBXN1 UFL1 UGDH UMPS UNC45A UPF1 UQCRC1 UQCRC2 USO1 USP10 USP7 USP9X UTP15 VAPA VARS1 VAT1 VDAC1 VDAC2 VDAC3 VIM VKORC1 VPS29 VPS35 VPS4A WARS1 WDR18 WDR3 WDR77 WDR82 WFS1 XAB2 XPO1 XPO5 XPO7 XPOT XRCC5 XRCC6 YARS1 YME1L1 YTHDF2 YWHAB YWHAE YWHAG YWHAH YWHAQ YWHAZ ZC3H11A ZC3HAV1 ZCCHC3 ZFR ZMPSTE24 ZNF207 ZW10

Column: IMO2-2-e53-s001.xlsx-S19-Table_S19_List_of_primers_used_for_reverse_transcription-polymerase_chain_reaction_RT-PCR_in_this_study; IMO2-2-e53-s001.xlsx-S19-Unnamed_1
Genes (5): BABAM2 HMGA1 PLA2G7 SLC18A1 ZNF655

Column: IMO2-2-e53-s001.xlsx-S20-Table_S20_List_of_primers_for_quantitative_real-time_polymerase_chain_reaction_qPCR_in_this_study
Genes (5): IL18 IL6 NLRP3 PLA2G7 TNF
